Paper: PMC11443505
Source: Rummagene, which extracts columns of genes from supplementary tables. Genes are given as human symbols even where the study used another organism, and not in the table's order.

Column: fimmu-15-1419807.nxml-Table_1-Gene
Genes (15): TP53, ASXL1, GATA2, ETV6, EZH2, U2AF1, SRSF2, STAG2, CBL, RUNX1, ZRSR2, DNMT3A, BCOR, TET2, SF3B1
